Paper: PMC9200514
Gene lists read by software from the paper's tables and supplementary files (Rummagene). Names were converted to human gene symbols, whatever the organism studied; row order is not kept.

Column: ECAM2022-4891370.nxml--Targets; ECAM2022-4891370.nxml--Target
Caption: which demonstrated the reliability of network pharmacology. Some detailed compound-target interactions are shown in **Table 4**  The binding ability between active components and core targetsCCND1CASP3KaempferolHIF1AESR1Ent-epicatechinERBB2MYCPTENTP53AKT1EGFR
Genes (10): AKT1, CASP3, CCND1, EGFR, ERBB2, ESR1, HIF1A, MYC, PTEN, TP53
